Paper: PMC4222264
Gene lists read by software from the paper's tables and supplementary files (Rummagene). Names were converted to human gene symbols, whatever the organism studied; row order is not kept.

Column: 1479-5876-11-296.nxml--GO_description
Caption: to myosin generation, vascular endothelial growth and vascular smooth muscle cell apoptosis. For example, hsa-miR-**2**  9 of the target genes that may be related to the formation, development and rupture of aneurysmTRIB1SSX3ARFIP2BCL6BEP300EDN1CHAF1APDCD6FMN2
Genes (9): CHAF1A SSX3 ARFIP2 PDCD6 FMN2 TRIB1 EDN1 BCL6B EP300
